Source: Rummagene, which extracts columns of genes from supplementary tables. Genes are given as human symbols even where the study used another organism, and not in the table's order.

Genes (26): ANO2, INPP5D, FOXO1, IRS4, TSC1, PIK3R4, PIK3CA, MTOR, KIT, CHUK, RPS6KA2, PTEN, MAPK1, AKT1, FBXW7, RPS6KB1, TSC2, FOXO4, IRS2, EGFR, BRAF, PIK3R1, NFKB1, PIK3R5, PTPA, NRAS
Column: pone.0043369.s003.docx-0-CDS
Caption: somatic variants from the pooled 454 FLX sequencing of the 68 metastatic melanoma patients (**Table S2**)  454FLX variants detected in melanoma pools. Discovery, prevalence 1, and prevalence 2 pools of melanoma genomic DNA were subjected to gene mutation profiling. Sequence reads were aligned to HG19/B37 reference sequence. Variants greater than 1% minor allele frequency are reported. Variants found in dbSNP, HapMap, or the 1000 Genomes database were annotated as germline. All other variants were annotated as Somatic.(DOCX)  Click here for additional data file

Paper: PMC3422312
